Paper: PMC7616366 (part 1 of 2)
Gene lists read by software from the paper's tables and supplementary files (Rummagene). Names were converted to human gene symbols, whatever the organism studied; row order is not kept.

Column: BLOOD_BLD-2023-021426-mmc5.xlsx-DEGpatterns_genes-Group_6
Genes (1770): AAGAB AAMP AARS1 AASDH ABCA7 ABCB8 ABCC10 ABCC4 ABCC5 ABCE1 ABCF2 ABCF3 ABHD10 ABHD11 ABI3 ABITRAM ABT1 ABTB2 ACAA2 ACACA ACAD8 ACAD9 ACADM ACAT1 ACAT2 ACLY ACO1 ACO2 ACOT7 ACOT8 ACOT9 ACP2 ACRV1 ACSL4 ACTL6A ACTN1 ACTR3B ADA ADAM15 ADAM22 ADGRG5 ADIPOR2 ADK ADO ADORA2B ADSL AFG3L2 AFMID AGMAT AGPAT5 AHCYL2 AIFM1 AIFM2 AIMP2 AIP AIRIM AK2 AK4 AK6 AKAP11 AKAP19 AKIP1 AKR1C1 AKR1C2 ALDH16A1 ALDH18A1 ALDH1B1 ALDH4A1 ALDH9A1 ALG1 ALG8 ALG9 ALKBH8 AMACR AMZ1 ANAPC1 ANAPC2 ANAPC7 ANKRD17 ANKRD40 ANKRD52 ANTKMT AP1B1 AP1M1 AP1S1 AP1S3 AP2S1 AP3D1 AP3S1 APBA3 APC APEX2 APH1A APH1B API5 APIP APOBEC3B APOL4 APOO AQP11 AQR ARFGAP1 ARHGAP1 ARHGEF9 ARMC6 ARMC7 ARMH3 ARRB2 ARV1 ASB13 ASCC1 ASCC3 ASF1B ASH2L ASL ASNS ATAD3A ATF5 ATG10 ATG101 ATG4A ATP13A2 ATP23 ATP5ME ATP5MF ATP6V1A ATP6V1C1 ATP6V1E1 ATPAF1 ATRN AUNIP AURKA AURKAIP1 AURKB B3GNT2 B4GALT6 B4GAT1 BAG2 BATF BAX BAZ1A BBS10 BCDIN3D BCL2L12 BCORL1 BEND3 BFAR BLMH BLOC1S1 BMAL2 BMP1 BOP1 BORA BORCS5 BORCS8 BPNT1 BRCA1 BRIX1 BRMS1 BRMS1L BUB3 BYSL C10orf88 C12orf43 C12orf60 C15orf40 C17orf58 C1GALT1C1 C1RL C1orf159 C1orf174 C5orf63 C6orf136 C9orf40 CA8 CACNB3 CACYBP CAD CAMK1 CAMSAP1 CAPN1 CAPN15 CARD9 CARNMT1 CASP1 CASP6 CASP8AP2 CBR1 CBR4 CBX1 CCDC124 CCDC134 CCDC136 CCDC137 CCDC138 CCDC152 CCDC163 CCDC28B CCDC34 CCDC51 CCDC8 CCDC86 CCNA2 CCNB1 CCNB2 CCND3 CCNQ CD300C CD81 CD93 CDC20 CDC23 CDC26 CDCA2 CDCA3 CDCA4 CDIP1 CDK1 CDK2AP2 CDK4 CDKAL1 CDKL1 CENPA CENPI CENPL CENPN CENPP CENPQ CEP128 CEP162 CEP250 CEP295 CEP43 CEP72 CERCAM CERS2 CETN3 CFAP20 CFAP298 CFAP36 CFD CHAMP1 CHCHD1 CHCHD4 CHLSN CHMP7 CHPT1 CHRAC1 CHRNA5 CHST10 CHSY1 CHUK CHURC1 CIAO2A CIAPIN1 CIBAR1 CINP CISD1 CISD2 CKAP4 CKAP5 CKLF CKS2 CLCN5 CLDN10 CLDN12 CLP1 CLPB CLPTM1L CLUH CMAS CMC1 CMTR2 CNDP2 CNFN CNNM1 CNNM3 CNPY2 CNPY4 COA1 COA3 COA4 COA6 COA7 COCH COG2 COG8 COLGALT1 COMMD1 COMMD10 COMMD2 COMMD4 COMTD1 COPRS COPS3 COPS4 COPS9 COPZ1 COQ3 COQ5 COQ9 CORO7 COX11 COX14 COX15 COX20 CPAP CPOX CPSF2 CPSF3 CPSF4 CPT1A CRABP1 CRIPT CRYZ CSE1L CSTF1 CSTF2 CSTPP1 CTCF CTPS1 CTSC CTTNBP2 CTU2 CWF19L2 CXXC1 CYBRD1 CYFIP1 CYP2U1 DAGLB DAP3 DAPK2 DARS2 DAXX DBNDD2 DBNL DBR1 DCAF12 DCAF4 DCLRE1A DCP1B DCPH1 DCPS DCTPP1 DCUN1D5 DDI2 DDIAS DDX19A DDX23 DDX31 DDX46 DDX49 DDX55 DDX56 DECR1 DENND10 DEPDC1B DEPDC7 DERL2 DESI1 DGCR8 DHCR24 DHRS7B DHX16 DHX30 DHX33 DHX34 DIMT1 DIPK2A DKC1 DLAT DMAC1 DMAC2 DMC1 DNA2 DNAAF5 DNAJA3 DNAJC11 DNAJC12 DNAJC14 DNAJC16 DNAJC19 DNAJC2 DNAJC25 DNAJC30 DNAJC6 DNAJC9 DNAL1 DNASE2 DNMT1 DOLK DOLPP1 DPAGT1 DPCD DPF2 DPM2 DPP8 DPP9 DPY19L3 DPY30 DRC8 DSCC1 DTWD2 DUS1L DUS2 DUS4L DUSP7 DVL1 DVL3 DYRK2 DYRK4 E2F4 E2F8 ECHDC1 ECI1 ECM2 ECT2 EDARADD EDC4 EED EEF1E1 EEF2KMT EFNA4 EFTUD2 EGLN2 EHHADH EI24 EID2 EIF1AD EIF2AK1 EIF2B4 EIF2B5 EIF3B EIPR1 ELAC1 ELAC2 EMB EMC1 EMC2 EMC3 EMC7 EMC8 EMC9 EMG1 EMILIN1 EMILIN2 ENDOD1 ENOPH1 ENOX1 ENOX2 ENTR1 ENTREP3 EP400 EPDR1 EPRS1 ERCC6L ERG28 ERGIC2 ERH ERI1 ESRRA ESYT1 ETFBKMT EXOC8 EXOSC10 EXOSC2 EXOSC3 EXT2 EZH2 F8A1 FAAP24 FABP5 FAM120A FAM133B FAM185A FAM20B FAM229B FAM50B FAM53A FANCB FANCF FANCL FANCM FAR2 FARSA FASN FASTKD3 FASTKD4 FBLN2 FBXL4 FBXO17 FBXO22 FBXO45 FBXW5 FBXW8 FCER1A FDPS FDXR FECH FEM1A FERMT1 FERRY3 FGFBP3 FGGY FIGNL1 FIRRM FITM2 FKBP11 FKBP2 FKBP4 FLAD1 FN3KRP FOXRED1 FRAT2 FRG1 FRMD5 FSAF1 FTSJ1 FUCA1 FUS GAL GALE GALNT1 GALNT2 GANAB GART GATA1 GATB GATD3 GCC1 GCDH GCN1 GCNT1 GCSAML GEMIN2 GEMIN4 GEMIN6 GEMIN7 GET3 GET4 GFI1B GFM1 GFM2 GFOD2 GFUS GGCT GID4 GINS1 GINS3 GIT1 GLE1 GLMN GLO1 GLRX2 GLRX5 GLYR1 GMCL2 GMPPB GNB1L GNB2 GNB5 GNPNAT1 GNS GOLGA5 GON7 GOT2 GPAM GPATCH1 GPATCH4 GPD1L GPN2 GPN3 GPR160 GPR22 GRK4 GRPEL1 GRPEL2 GRWD1 GSKIP GSR GTF2E1 GTF2H2 GTF2H2C GTF2H3 GYG1 HASPIN HAUS1 HAUS6 HAUS7 HAX1 HBD HBQ1 HCCS HCK HCN3 HDAC1 HDAC2 HDHD2 HDLBP HEATR1 HEATR3 HEATR5A HELQ HEMK1 HERPUD1 HIBCH HIGD2A HLCS HLTF HMGCL HMGCR HMOX2 HNRNPAB HOMER2 HOOK1 HPF1 HPS6 HRAS HSCB HSD17B10 HSPBAP1 HSPBP1 HSPH1 HTATSF1 HTRA2 HVCN1 HYLS1 IAH1 IBTK ICMT ICOS IDE IDH1 IDH3A IDH3B IFFO1 IFT22 IFT46 IFT56 IKBKG IKZF4 IL17D IL17RB IL4R IL9R IMMT IMP3 IMP4 INAFM1 INCENP INIP INKA1 INO80 INPP4A INTS14 INTS15 INTS2 INTS5 IPO11 IPO9 IRAK1 ISG20L2 ITGA9 ITGAL ITGB1BP1 ITPA ITPRIPL1 ITSN1 IVD JADE3 JMJD4 JMJD8 JPH1 JPT1 JRK JRKL KBTBD3 KBTBD6 KCNAB2 KCNE3 KCNRG KCTD12 KCTD15 KCTD5 KCTD6 KEAP1 KIAA0586 KIF11 KIF24 KIF6 KLHDC10 KLHDC4 KLHDC8B KLHL11 KLHL23 KNL1 KNSTRN KRI1 KRIT1 KXD1 KYAT3 L3MBTL2 LACC1 LAP3 LARP1 LARS1 LAS1L LAT2 LBHD1 LCLAT1 LCMT2 LCORL LDAH LDHAL6A LEO1 LETM1 LGALS1 LHFPL2 LHFPL6 LIAS LIG1 LIPT2 LMNB1 LMNB2 LOXL3 LPCAT1 LRPAP1 LRPPRC LRR1 LRRC20 LRRC27 LRRC42 LRRC59 LSM1 LSM10 LSM11 LSM12 LSM5 LSM6 LTBR LY75 LYAR LYPLA1 LYPLA2 LYPLAL1 LYRM4 LZIC MACIR MACROD1 MAD2L1BP MAD2L2 MAGEH1 MAGOHB MAK16 MAL MALSU1 MAML1 MAN2B1 MAN2B2 MANEA MANSC1 MAP2K2 MAP7D3 MARS2 MAST2 MBD4 MCAT MCM3 MCM7 MCMBP MCRS1 MCU MDN1 MDP1 ME2 MEA1 MED11 MED20 MED24 MED8 MELK MELTF MEN1 MEPCE MERTK METAP1 METTL1 METTL13 METTL21A METTL25B METTL2B METTL5 METTL8 MEX3A MFAP1 MFAP3 MFNG MFSD1 MFSD2A MGAT2 MGAT3 MGST3 MICAL3 MICB MICOS13 MIEN1 MIER2 MIGA2 MIIP MIMS1 MIMS2 MINPP1 MITD1 MIX23 MKKS MKNK1 MKS1 MLEC MLH1 MMAA MMACHC MMP7 MOSMO MOSPD3 MPDU1 MPHOSPH10 MPHOSPH6 MPP3 MPV17 MPV17L2 MRE11 MRFAP1L1 MRGBP MRI1 MRM1 MRM2 MRM3 MROH1 MRPL1 MRPL10 MRPL14 MRPL17 MRPL18 MRPL19 MRPL27 MRPL28 MRPL3 MRPL30 MRPL32 MRPL33 MRPL35 MRPL36 MRPL37 MRPL39 MRPL4 MRPL41 MRPL42 MRPL54 MRPL58 MRPS10 MRPS11 MRPS12 MRPS14 MRPS16 MRPS17 MRPS2 MRPS23 MRPS25 MRPS26 MRPS27 MRPS33 MRPS35 MRPS6 MRPS7 MRRF MRS2 MRTO4 MS4A3 MS4A4A MSH3 MSH6 MSRB1 MT1X MTA2 MTAP MTBP MTCH2 MTERF1 MTERF3 MTERF4 MTF1 MTFP1 MTFR1L MTG1 MTG2 MTHFD1L MTHFSD MTIF3 MTLN MTMR8 MTNAP1 MTO1 MTRES1 MTRFR MUS81 MUTYH MVD MX2 MXRA7 MYBBP1A MYCBP MYL5 MYO19 MZT1 MZT2A MZT2B NAA10 NAA15 NAA20 NAA50 NADK NAE1 NAGA NAGK NAGLU NAGPA NAT14 NBPF3 NCAPD3 NCAPG2 NCBP2 NCEH1 NCLN NCR3LG1 NDC1 NDOR1 NDUFA11 NDUFA13 NDUFA2 NDUFA8 NDUFA9 NDUFAF1 NDUFAF5 NDUFAF6 NDUFAF8 NDUFB3 NDUFB5 NDUFB7 NDUFC2 NDUFS3 NDUFS6 NDUFS7 NDUFV3 NEDD4 NEMP2 NF2 NFATC4 NFXL1 NFYA NFYB NHEJ1 NHERF1 NICN1 NIF3L1 NIT1 NKG7 NLE1 NLN NLRP2 NME6 NNAT NNT NOAZFP NOB1 NOC3L NOC4L NOL10 NOL11 NOL12 NOL6 NOM1 NOMO1 NOP16 NOP2 NOP9 NPL NQO1 NQO2 NR2F6 NRM NSD2 NSF NSUN2 NT5C NT5C3B NT5DC2 NT5DC3 NTAQ1 NTMT1 NUBP1 NUBP2 NUDCD1 NUDT12 NUDT15 NUDT19 NUDT21 NUDT22 NUDT5 NUDT6 NUP133 NUP155 NUP160 NUP188 NUP35 NUP37 NUP42 NUP50 NUP85 NUSAP1 NUTF2 NUTF2P4 OAF OAS2 OAT OCEL1 OGDH OGFOD1 OGFOD3 OGG1 OLA1 OPA3 OPN3 ORAI2 ORC3 ORC5 OSGEP OSGEPL1 OSM OXSM P2RY1 P3H1 P3H3 P3H4 PA2G4 PAAF1 PABPC4 PACRGL PAGR1 PAK1IP1 PAM16 PARD3 PARG PARP12 PARPBP PATL1 PBDC1 PCBD1 PCBP1 PCGF6 PCID2 PCK2 PCNX3 PCYOX1 PDAP1 PDCD11 PDCD2 PDCD2L PDCL3 PDE6D PDE7A PDHA1 PDHA2 PDHB PDIA4 PDP2 PDSS1 PDZD11 PELO PELP1 PEPD PES1 PET117 PEX11A PEX16 PEX3 PFDN6 PGAM1 PGAM5 PGBD2 PGBD4 PGP PHB1 PHETA2 PHF19 PHF5A PHKG2 PI4K2B PIGM PIGN PIGW PIGZ PIH1D1 PIM1 PIN4 PITPNM2 PKMYT1 PKN3 PKP4 PLCB3 PLD6 PLGRKT PLOD1 PLOD3 PLPBP PMM2 PMPCA PMS2 PNPLA4 PNPLA6 POC5 POFUT1 POFUT4 POGLUT2 POGLUT3 POLA2 POLD1 POLD3 POLDIP2 POLE3 POLE4 POLR1B POLR1C POLR1G POLR1H POLR2D POLR2H POLR2J3 POLR3A POLR3C POLR3G POLR3H POMGNT2 POMT2 POP1 POP7 PPA1 PPAN PPAT PPID PPIE PPIF PPIH PPIL1 PPM1G PPP1R11 PPP1R14A PPP1R26 PPP1R35 PPP1R9B PPP2R1B PPWD1 PRADC1 PRDM5 PREB PRICKLE4 PRMT5 PRMT6 PROS1 PROSER2 PRPF3 PRPF31 PRPF4 PRR13 PRR3 PRRC1 PRSS23 PRTFDC1 PRTN3 PRUNE1 PSKH1 PSMC3IP PSMD4 PSMD9 PSME3 PSME3IP1 PSMG1 PTCD3 PTDSS1 PTGER2 PTK7 PTP4A3 PTPN11 PTPN9 PTRH2 PTTG1 PTTG2 PUM3 PURA PUS1 PUS3 PUS7L PUSL1 PVR PYCR2 PYCR3 PYGB PYGL PYM1 QTRT2 RAB28 RAB38 RAB40C RAB8A RAB9B RABEPK RABL6 RAD1 RAD54B RAD54L RAD9A RAI14 RANBP1 RANBP10 RANGRF RAP1GDS1 RARS1 RBBP5 RBBP8 RBL1 RBM45 RCC1 RCE1 RCL1 RCN1 RDH10 RDH14 RECQL4 REEP5 REG4 RFC2 RFC4 RFC5 RFT1 RGS14 RGS18 RHAG RHBDD1 RHBDD3 RHOT1 RHOT2 RIN1 RIOK2 RIOX1 RIOX2 RITA1 RLIG1 RMI1 RMND5B RMP64 RNASE2 RNASEH2C RNF113A RNF123 RNF14 RNF144A RNF169 RNF170 RNF187 RNF5 RNF8 RNH1 RPA2 RPAP1 RPE RPEL1 RPF2 RPGRIP1L RPL17 RPL23A RPL26L1 RPL39L RPP25L RPP30 RPS10 RPS26 RPS28 RPS6KA1 RPUSD1 RPUSD2 RRAGA RRM2 RRP36 RRP7A RRS1 RSAD2 RTL6 RTN4R RUMY2 RUVBL1 RWDD4 S100B SAAL1 SAE1 SART3 SCAMP3 SCAP SCD5 SCFD2 SCN8A SCO2 SCRN3 SDF2L1 SDHAF1 SDHD SEC11C SEC23B SEH1L SEMA4A SENP8 SEPHS1 SEPHS2 SERHL2 SETD4 SETD9 SF3A3 SF3B3 SGO1 SGSM3 SH2D4A SH3PXD2B SHLD2 SHMT1 SHMT2 SHQ1 SHTN1 SKA2 SKA3 SKIC2 SKIC3 SKIC8 SLAIN1 SLC10A7 SLC12A2 SLC12A9 SLC16A1 SLC16A4 SLC1A4 SLC1A5 SLC22A16 SLC25A10 SLC25A11 SLC25A15 SLC25A19 SLC25A22 SLC25A39 SLC25A43 SLC25A46 SLC27A2 SLC27A4 SLC2A6 SLC2A9 SLC30A6 SLC33A2 SLC35A4 SLC35C1 SLC35F2 SLC35G1 SLC35H1 SLC37A4 SLC38A12 SLC38A5 SLC39A14 SLC39A3 SLC39A9 SLC40A1 SLC43A1 SLC45A3 SLC4A7 SLC52A2 SLC5A5 SLC5A6 SLC60A2 SLC67A1 SLC67A2 SLC68A1 SLC7A1 SLC7A5 SLC9B2 SLF1 SLFN11 SMARCA5 SMG5 SMIM13 SMIM15 SMIM20 SMIM30 SMIM7 SMN1 SMN2 SMPD1 SMS SMYD2 SNAP29 SNAPC5 SND1 SNF8 SNRNP25 SNUPN SNX11 SNX12 SNX17 SNX5 SOCS7 SORT1 SPAG4 SPAG5 SPAG7 SPATA24 SPCS2 SPDL1 SPOP SPOUT1 SPRING1 SPRYD4 SPRYD7 SQLE SQOR SRD5A1 SRD5A3 SRF SRM SRPRB SRR SSNA1 SSRP1 STAB1 STARD13 STARD7 STAU2 STIL STK39 STOX1 STRADB SUCLA2 SUPT16H SUPT7L TADA1 TAF12 TAF1A TANGO6 TAP2 TARBP2 TATDN2 TAX1BP3 TBC1D14 TBC1D24 TBCA TBCB TBCCD1 TBCEL TBCK TBPL1 TCEANC TCHP TCTN1 TDRKH TEAD4 TECPR2 TEDC2 TENT4B TESC TESPA1 TEX30 TFAM TFB1M TFCP2 TFDP1 THAP11 THAP3 THAP7 THAP8 THEM4 THOC6 THOP1 TIE1 TIGAR TIGD6 TIMM10 TIMM17A TIMM21 TIMM29 TIMM50 TIMM8A TIMM8B TIMM9 TIMMDC1 TIMP1 TIPIN TIPRL TIRAP TLCD1 TMA16 TMCO1 TMCO6 TMEM101 TMEM109 TMEM126A TMEM126B TMEM128 TMEM138 TMEM150C TMEM167A TMEM168 TMEM170B TMEM177 TMEM182 TMEM186 TMEM187 TMEM192 TMEM203 TMEM208 TMEM216 TMEM222 TMEM237 TMEM250 TMEM268 TMEM69 TMEM79 TMEM87B TMEM98 TMPPE TMSB15A TMX1 TMX2 TMX3 TNFRSF13C TNFRSF18 TNFSF13B TNPO1 TOMM40 TOP2A TOP3A TOR1A TOR2A TOR3A TPRA1 TRAF7 TRAPPC1 TRAPPC5 TRIAP1 TRIB3 TRIM16 TRIM27 TRIM28 TRIM32 TRIM35 TRIM37 TRIP13 TRMT10A TRMT11 TRMT1L TRMT2A TRMT44 TRMT5 TRMT6 TRMT61A TRMU TRNT1 TRPM2 TRPM7 TRUB1 TRUB2 TSACC TSC22D4 TSFM TSLIG1 TSLIG3A TSPAN5 TSR1 TTC1 TTC27 TTC4 TTC7A TTC9 TTI1 TTYH2 TUBG1 TUBG2 TUSC1 TUSC2 TUT1 TXNDC17 TXNDC9 TXNL4A TXNL4B TYW1 U2AF2 UBAC1 UBASH3B UBE2E2 UBE2J2 UBE2V2 UBIAD1 UBR7 UBXN8 UCHL1 UCHL5 UCK2 UCKL1 UFD1 UGDH UGGT1 ULK3 UMPS UNC50 UNC93B1 UQCC1 UQCC2 UQCC3 UQCC4 UQCC5 URB1 URB2 URGCP URI1 URM1 USB1 USO1 USP1 USP31 USP5 UTP14C UTP15 UTP23 UTP25 UTP4 VANGL1 VAPB VARS1 VBP1 VDAC1 VKORC1 VKORC1L1 VMA12 VNN1 VPS11 VPS33B VRK3 VSIG10L VWA8 VWCE WASF1 WASHC5 WDHD1 WDR12 WDR24 WDR25 WDR3 WDR36 WDR4 WDR46 WDR5 WDR54 WDR70 WDR75 WDR77 WDR81 WIZ WRAP53 WWC3 WWTR1 XPO1 XPO5 XPOT XRCC2 XRCC4 XTBD1 YAE1 YBX1 YDJC YIF1A YIPF1 ZBED1 ZBED8 ZBTB17 ZBTB37 ZC3H10 ZC3H7B ZC3HC1 ZCCHC9 ZDHHC12 ZDHHC14 ZDHHC16 ZDHHC23 ZDHHC6 ZDHHC8 ZFP64 ZFP82 ZFYVE21 ZGRF1 ZHX1 ZKSCAN4 ZKSCAN7 ZMAT2 ZMPSTE24 ZMYND11 ZNF112 ZNF114 ZNF142 ZNF169 ZNF174 ZNF182 ZNF2 ZNF200 ZNF232 ZNF235 ZNF250 ZNF275 ZNF283 ZNF287 ZNF322 ZNF41 ZNF441 ZNF442 ZNF485 ZNF492 ZNF525 ZNF526 ZNF530 ZNF544 ZNF552 ZNF562 ZNF57 ZNF576 ZNF582 ZNF593 ZNF598 ZNF599 ZNF607 ZNF611 ZNF619 ZNF620 ZNF626 ZNF674 ZNF681 ZNF682 ZNF684 ZNF689 ZNF695 ZNF717 ZNF718 ZNF730 ZNF74 ZNF747 ZNF749 ZNF780A ZNF786 ZNF793 ZNF804A ZNF816 ZNF850 ZNHIT3 ZSCAN22 ZSCAN25 ZSCAN30 ZSCAN5A ZSCAN9 ZSWIM1 ZWILCH ZWINT

Column: BLOOD_BLD-2023-021426-mmc5.xlsx-DEGpatterns_genes-Group_7
Genes (1173): AAAS AADAT AARS2 ABCA3 ABCB9 ABCC1 ABHD14A ABHD17C ABRAXAS1 ACADS ACOT1 ACOT13 ACY1 ADGRA3 ADGRL1 ADH5 ADI1 ADISSP AFG1L AGBL5 AGTRAP AHCY AIF1L AIMP1 AKR1B1 AKR7A2 ALAD ALDH2 ALDH3A2 ALDH3B1 ALG14 ALG3 ALG5 ALG6 ALKBH4 ALKBH6 AMMECR1 AMZ2 ANAPC13 ANAPC15 ANAPC4 ANGPT1 ANKLE1 ANKMY1 ANKRD13B ANKRD35 ANKRD39 ANP32A ANP32E ANXA4 ANXA6 AOC1 AOPEP APEH APOBEC3D APOC1 APOM ARHGAP10 ARHGAP11A ARHGAP19 ARHGAP22 ARHGEF10 ARHGEF39 ARL2 ARL3 ARMC10 ARMC2 ARPIN ARRB1 ARSA ASPM ASPSCR1 ASRGL1 ATAD2 ATAD5 ATG4C ATIC ATOX1 ATP11A ATP1B1 ATP2A3 ATP6V0E2 ATP6V1E2 ATP8B3 B3GALNT1 B4GALT2 B9D1 BABAM1 BABAM2 BACE1 BACE2 BARD1 BBLN BCAT2 BCKDHB BCS1L BDH1 BICC1 BIN2 BIRC5 BLM BLTP2 BLVRB BNIP3 BOLA3 BPHL BRAT1 BRI3BP BRIP1 BUB1 BUB1B C10orf143 C11orf21 C12orf57 C15orf61 C17orf75 C1orf35 C1orf74 C20orf96 C21orf58 C4orf46 CAB39L CAMK2G CAMKMT CARMIL2 CARS2 CASKIN2 CBFA2T3 CBR3 CBX2 CCDC14 CCDC150 CCDC167 CCDC169 CCDC18 CCDC181 CCDC25 CCDC69 CCDC77 CCDC85B CCHCR1 CCNE1 CCNE2 CCNF CD300A CD302 CD320 CD33 CD79B CD84 CD96 CD99L2 CDA CDC25A CDC25B CDC45 CDC6 CDC7 CDCA5 CDCA7L CDCA8 CDIN1 CDK10 CDK5 CDK5RAP2 CDKN3 CDR2 CDT1 CEBPA CENPB CENPE CENPH CENPK CENPM CENPO CENPT CENPU CENPV CENPW CEP131 CEP15 CEP41 CEP57L1 CEP78 CERKL CERS6 CFAP263 CFAP44 CFAP92 CHAC2 CHAF1A CHAF1B CHCHD5 CHCHD6 CHD1L CHD3 CHDH CHEK1 CHEK2 CHID1 CISD3 CKAP2 CKS1B CLCC1 CLEC9A CLGN CLN6 CLSPN CLYBL CMBL CMPK2 CMTR1 COA5 COG4 COMMD3 COMMD9 COPG2 COPS7A COQ2 COQ8A CORO1B COTL1 COX18 CPNE2 CPVL CPXM1 CRACR2A CRELD2 CRTAP CSRP1 CTH CTHRC1 CTSD CTSG CUEDC2 CUTC CWF19L1 CYB561A3 CYB561D2 CYB5A CYP2S1 CYSLTR1 CZIB DBP DCAKD DCK DCTD DCXR DDAH1 DDTL DDX11 DDX51 DECR2 DEGS2 DENND1A DENND1C DEPTOR DERA DFFB DGCR6L DGKZ DGLUCY DHCR7 DHFR DHODH DHRS13 DHRS4 DHRS4L2 DHTKD1 DIAPH3 DIPK1A DIS3L DISC1 DLK1 DMTN DMXL2 DNAJC21 DNPH1 DOK2 DOK3 DONSON DOP1B DPH5 DPH6 DPM3 DPP3 DSN1 DTD1 DTD2 DTL DTYMK DUS3L DUSP23 DUT DYNC2I2 DYNLT2B E2F1 EBAG9 EBP EBPL ECE2 ECI2 ECSIT EDEM2 EEF1AKMT1 EEF2K EEFSEC EFCAB7 EHD3 EHMT2 EID2B EIF1AY EIF2B1 EIF2B3 EIF3C EIF3CL EIF4E2 EIF4EBP2 EIF5AL1 ELK1 ELOVL6 ELP1 ELP6 EME1 ENAH ENO3 ENOSF1 ENTPD1 ENTPD5 EPHX1 EPS15L1 EPS8L2 ERCC2 ERI3 ERLIN1 ERLIN2 ERP29 ESCO2 ETFB EXO1 EXOSC5 EXOSC7 EXOSC8 EXOSC9 F12 FADS1 FADS2 FAH FAHD2A FAHD2B FAIM FAM111A FAM161A FAM162A FAM174C FAM216A FAM217B FAM219A FAM234A FANCA FANCC FANCG FANCI FARS2 FARSB FBL FBXL6 FBXO4 FBXO41 FBXO6 FCHO1 FDXACB1 FEN1 FES FH FIBP FKBP7 FLYWCH2 FNDC10 FNTB FOXRED2 FPGT FREM1 FSD1 FTO FUCA2 FUT1 FUT8 FXN FZD3 G6PC3 GAA GALK1 GALNT12 GALNT14 GALNT18 GAMT GBA1 GCAT GCFC2 GCHFR GEMIN5 GEMIN8 GFER GGA2 GGH GHDC GIN1 GINS2 GINS4 GIPC3 GLIS2 GM2A GMCL1 GMNN GMPR GMPS GNPTG GOLIM4 GP9 GPAA1 GPI GPR63 GPX7 GRHPR GSAP GSDMD GSS GSTM4 GTF2H5 GTSF1 GUF1 GYS1 HACD1 HACD3 HACD4 HACL2 HADH HAGHL HAUS8 HCFC1 HCFC1R1 HDDC3 HDHD5 HELLS HEMGN HENMT1 HERC2 HERC6 HEXB HGH1 HIBADH HIKESHI HILPDA HINT2 HIRIP3 HK2 HMBS HMGB3 HMGN5 HNRNPUL2 HOXA7 HPDL HPGDS HRH2 HSD11B1L HSD17B4 HSDL2 HYAL3 IARS2 IDH3G IFI27L2 IFI44 IFT25 IFTAP IGFBP7 IGLL1 IKBKE IL12RB2 IL16 IL1B IMMP2L IMPA2 IMPACT IMPDH1 ING2 INTS10 INTS13 INTS3 INTS8 INTS9 IRF5 ISG15 ISOC1 ISYNA1 ITGA2B ITGAE ITGB2 ITGB3BP ITPK1 JAG1 JOSD2 KANK1 KAT2B KATNB1 KBTBD7 KCNMB1 KCNQ5 KDM1A KHK KIAA0825 KIAA0930 KIF15 KIF20B KIF22 KLF1 KLHDC3 KLHL13 KLHL26 KLHL8 KLHL9 KLLN KLRG1 KMT2B KNTC1 KRABD3 KYAT1 L2HGDH LACTB2 LAGE3 LAIR1 LAIR2 LAMTOR2 LDLRAD3 LILRA2 LIMD1 LIN28B LIN52 LKAAEAR1 LMAN1 LMF1 LONP1 LOXL1 LPAR2 LPCAT2 LPCAT4 LRFN4 LRP8 LRRC45 LRRC58 LRRIQ3 LSM14B LSM2 LSM3 LSM4 LSS LYRM7 LYSMD2 MACROH2A2 MAD1L1 MAD2L1 MAGED1 MAP4K1 MAPK12 MARVELD1 MASTL MATK MBLAC2 MBTPS2 MCCC1 MCCC2 MCM10 MCM2 MCM4 MCM5 MCM6 MCRIP2 MCTS1 MCTS2 MCUR1 MDC1 MECR METAP1D METTL26 MGLL MGMT MGST1 MGST2 MICOS10 MICU1 MIF4GD MIPEP MIS18A MLC1 MLKL MLST8 MMAB MMS22L MND1 MOCOS MOGS MORN1 MORN2 MOV10 MPI MPL MPND MPO MPP1 MPV17L MRE11 MRPL11 MRPL2 MRPL23 MRPL24 MRPL34 MRPL40 MRPL48 MRPL55 MRPS15 MRPS24 MRPS28 MRPS34 MSH2 MSH5 MSRA MTCL2 MTHFD1 MTMR4 MTR MVB12A MVK MYB MYBL2 MYCN MYH10 MYL4 MYL6B MYO1F NAA38 NAA40 NABP2 NADK2 NAIF1 NAPRT NARS2 NAT10 NAXE NCAPD2 NCAPG NCAPH NCBP1 NCF2 NCF4 NCKIPSD NDRG3 NDST1 NDUFAF2 NDUFB1 NECTIN1 NEFH NEK5 NEK9 NENF NFAM1 NFE2 NFS1 NHLRC3 NHSL2 NINJ2 NIPSNAP1 NIT2 NLRX1 NMB NME3 NME4 NMNAT3 NMRAL1 NOG NPRL2 NPW NR2C2AP NRGN NSMCE1 NSUN5 NSUN6 NT5DC1 NTHL1 NTPCR NUCB1 NUDCD2 NUDT1 NUDT2 NUDT8 NUF2 NUP107 NUP210 NUP62 NUP93 NXT2 OARD1 OAS3 ODC1 OGFOD2 OGN OIP5 OMA1 OMD ORC1 ORC2 ORC6 OSBPL1A OXCT1 P2RY8 PACSIN3 PAFAH1B3 PAICS PAK1 PANK1 PAQR4 PARN PARP1 PARVG PASK PAX8 PAXX PC PCCB PCLAF PCNA PCYOX1L PCYT1B PCYT2 PDE6B PDK3 PDLIM2 PDSS2 PECR PEMT PEX10 PEX6 PFAS PFKL PFKM PGAP2 PGAP3 PGLS PGM1 PHGDH PHPT1 PIEZO2 PIGF PIGO PIGU PIGX PIK3C2B PIK3R6 PIMREG PINLYP PIP4P2 PIP5K1B PIR PLBD2 PLCB2 PLCH1 PLCXD1 PLD1 PLEK PLEKHF1 PLEKHG4 PLEKHM3 PLK4 PLS1 PLTP PM20D2 PMS1 PMVK PNPO PNPT1 POC1A POLA1 POLD2 POLE POLE2 POLQ POLR1E POLR2J POLR3B POLR3K POMGNT1 PON2 POP4 POP5 PORCN PPARGC1B PPFIA3 PPIL3 PPIP5K1 PPM1F PPM1M PPOX PPP1R3E PPP1R7 PPP5C PRDM15 PRDX2 PRELID3A PRIM1 PRIM2 PRKAR2B PRMT3 PRMT7 PRPS2 PRR11 PRRG1 PRRG4 PRRT3 PRSS21 PRXL2A PRXL2B PSD4 PSMA2 PSMB9 PSMG3 PSMG4 PSPH PSTK PSTPIP1 PTAFR PTER PTGES2 PTGES3L PTGS1 PTPA PTPMT1 PTPN13 PTPN18 PTPN20 PWWP2B PXDN PXMP2 PXMP4 PYCARD PYCR1 QDPR QTGAL R3HDM1 RABGAP1L RABGGTA RACGAP1 RAD18 RAD51 RAD51AP1 RAD51C RALGPS1 RANBP17 RAP1GAP2 RARRES2 RBFA RBM19 RBMX2 RCAN1 RCCD1 RCN2 REEP4 RFC1 RFC3 RFLNB RFWD3 RGL4 RHPN1 RIDA RMDN1 RMI2 RMND1 RNASEH2A RNASEH2B RNF167 RNF20 RNF44 RPA1 RPA3 RPIA RPP21 RPP25 RPP40 RPS6KA4 RPUSD3 RRM1 RRP1B RSRC1 RSU1 RTN2 RTN4IP1 RUNX3 RUSC1 RUVBL2 RWDD2B S100Z SAC3D1 SACK1D SAMD10 SAMHD1 SAMM50 SAP130 SARS2 SASH3 SAXO6 SCARB1 SCCPDH SCD SCLY SCP2 SDHAF3 SDHAF4 SDSL SELENON SELP SELPLG SETSIP SFMBT1 SFXN2 SFXN4 SGO2 SH3BP1 SH3BP4 SH3GL3 SH3GLB2 SH3YL1 SHCBP1 SHE SIGMAR1 SIL1 SIMC1 SKA1 SKAP2 SKP2 SLBP SLC12A5 SLC17A9 SLC18B1 SLC19A1 SLC25A1 SLC25A23 SLC25A30 SLC26A6 SLC27A3 SLC27A5 SLC29A1 SLC2A1 SLC2A4 SLC2A5 SLC39A11 SLC39A4 SLC46A1 SLC4A11 SLFN13 SLX4IP SMARCA4 SMARCAD1 SMC1A SMC2 SMG7 SMIM10 SMIM8 SMPDL3B SMUG1 SMYD3 SMYD4 SNAPC2 SNRPA SNTB1 SNTB2 SORD SOX12 SPACA9 SPAG16 SPARC SPDYE3 SPG21 SPHK2 SPR SRSF8 SSH3 SSX2IP ST3GAL3 ST6GALNAC4 STEAP3 STEEP1 STK11IP STMN3 STX10 STX8 STXBP6 SUCLG2 SURF1 SUSD3 SUV39H1 SUV39H2 SYNGR3 TAF9B TANGO2 TBC1D4 TBC1D5 TBC1D8B TCAIM TCEA1 TCEAL8 TCF19 TDRD3 TECR TEK TEX264 TEX9 TFAP4 TFR2 THEM6 THOC3 THOC7 THY1 THYN1 TIGD5 TIMCC TIMELESS TIMM44 TIMP3 TK1 TKFC TLR2 TM7SF2 TMA7 TMBIM4 TMCO4 TMED8 TMEM106C TMEM120B TMEM129 TMEM141 TMEM14A TMEM14B TMEM14C TMEM160 TMEM161A TMEM204 TMEM214 TMEM218 TMEM25 TMEM254 TMEM256 TMEM53 TMEM9 TMEM97 TMIGD2 TMPO TOM1L1 TOMM34 TONSL TP53 TPD52 TPM1 TPM2 TPMT TPX2 TRAF3IP3 TRAIP TRAP1 TRAPPC2L TRAPPC6A TRERF1 TRMT2B TRPT1 TSEN15 TSEN2 TSEN54 TSPAN17 TSPAN33 TSPAN4 TSPAN7 TST TTC8 TTF2 TTK TTLL1 TTLL12 TUB TUBA4A TUBGCP3 TXK TXNRD2 TXNRD3 TYMP TYMS TYROBP TZMP1 UBE2C UBE2T UBE2W UBL4A UBL7 UBN1 UBTF UBXN6 UGGT2 UHRF1 UNC13D UNG UROS USP18 USP51 UTP14A UTP18 VARS2 VAV2 VEGFB VMA22 VPS16 VPS25 VPS26B VPS37C VPS52 VRK1 VRK2 WAS WDR18 WDR62 WDR76 WEE1 WWOX XRCC3 XXYLT1 XYLB XYLT2 YEATS4 YIF1B ZFP62 ZHX3 ZKSCAN3 ZMAT3 ZMYND19 ZNF133 ZNF18 ZNF185 ZNF221 ZNF248 ZNF280B ZNF324B ZNF354C ZNF362 ZNF367 ZNF502 ZNF511 ZNF519 ZNF524 ZNF534 ZNF563 ZNF575 ZNF605 ZNF616 ZNF665 ZNF69 ZNF692 ZNF700 ZNF704 ZNF714 ZNF724 ZNF771 ZNF813 ZNF829 ZNF835 ZNF883 ZNF90 ZNHIT1 ZRANB3

Column: BLOOD_BLD-2023-021426-mmc5.xlsx-DEGpatterns_genes-Group_8
Genes (1018): AAR2 ABCD4 ABHD15 ABHD18 ABHD5 ABL2 ACAP3 ACER3 ACOX1 ACTG2 ACTR10 ACVR1B ACVR2A ACVR2B ADAM19 ADCY3 ADPRH ADPRS ADRM1 ADSS2 AFF1 AGBL3 AGO2 AHDC1 AHR AKAP10 AKAP5 AKTIP ALG13 ALKBH1 ALOX5AP ALS2 AMBRA1 AMER1 ANGPT2 ANKRD11 ANKRD33B ANKRD42 ANKRD49 ANKS1A ANO6 ANPEP ANTXR2 ANXA1 AP1S2 AP3M1 AP3M2 AP5B1 AP5Z1 APOBR APOL2 APP APPBP2 ARAP1 AREL1 ARF6 ARFGAP3 ARG2 ARHGDIA ARHGEF26 ARID3B ARL13B ARL6 ARL8B ARMC9 ARMCX2 ARNT ARPC1A ASB6 ASH1L ASPHD2 ASXL2 ATAT1 ATF2 ATG16L1 ATG2A ATG5 ATP2B4 ATP6V0D1 ATP6V1B2 ATP6V1D ATP7A ATXN2L AUTS2 B3GLCT BACH1 BAG3 BAIAP2 BAZ1B BCAP29 BCL2L13 BDP1 BLOC1S2 BLOC1S4 BMPR2 BPGM BRD4 BRD8 BRD9 BRF2 BRPF3 BTBD10 BTBD7 BUD23 C11orf68 C14orf119 C14orf39 C18orf54 C1orf198 C2CD3 C3orf52 C4orf33 C6orf141 C6orf163 C6orf47 CA13 CAB39 CALHM2 CAMKK1 CAPRIN2 CARD19 CARD6 CARHSP1 CARS1 CASP3 CASP8 CATSPER2 CBL CC2D1A CCDC142 CCDC200 CCDC32 CCDC43 CCDC66 CCDC71 CCDC71L CCM2 CCNC CCNL2 CCNYL1 CCRL2 CCSER2 CCZ1 CD151 CD36 CD9 CDC42EP2 CDC50A CDC73 CDCP1 CDK8 CDK9 CDYL2 CEACAM1 CELF1 CEP55 CEP89 CEP97 CES2 CGGBP1 CHMP4B CHORDC1 CHRNB1 CIP2A CIPC CITED2 CKMT2 CLHC1 CLIC4 CLMN CLPTM1 CLTC CMPK1 CMTM3 CMTM4 CMTM8 CNIH4 CNOT1 CNOT10 CNOT4 CNP CNRIP1 COPB2 COPG1 COX19 CPT2 CPTP CRAMP1 CREB1 CREB3 CRK CROT CRYBG3 CSNK1A1L CSPP1 CST7 CSTF3 CTNNA1 CTSB CUL5 CWC22 CYB561 CYP3A5 DAAM1 DAB2 DALRD3 DBNDD1 DCAF10 DEDD DEGS1 DENND11 DGKD DHDDS DHX8 DIAPH1 DIP2B DLC1 DLGAP4 DMWD DNAAF9 DNAJB14 DNAJC5 DNASE1 DNM2 DOCK8 DPH3 DRC4 DTX2 DTX3L DUSP14 DYNC1I2 DYNC1LI2 DYRK1B E2F7 E4F1 ECE1 EDC3 EDEM3 EEIG1 EFHD2 EHD1 EHD2 EHD4 EIF2B2 EIF4E EIF4G3 ELOF1 EML4 EMSY ENG ENGASE ENPP5 ENTPD7 EPB41 EPB41L5 EPG5 EPHA1 ERBIN ERC1 ERCC4 ERVK3-1 ESPL1 EXOC6B EXOSC6 EXPH5 EYA3 F2R FADS3 FAM107B FAM110B FAM168A FAM171B FAM177A1 FAM222B FAM241A FAM76A FAM89B FANCE FAR1 FAS FBN2 FBXO28 FBXO3 FBXO30 FBXO31 FBXO38 FBXO46 FBXO48 FBXO5 FCGR2A FGD1 FGF16 FGFRL1 FHIP1B FHL3 FILIP1L FKBPL FLCN FLNA FLOT1 FMNL3 FNBP1L FNDC3B FOXK1 FRMD8 FSD1L FUT4 FXR2 FYCO1 GALNT3 GAN GATAD2A GATAD2B GATC GCA GCLC GCLM GDF11 GDPD1 GGT5 GIMAP1 GIMAP6 GIMAP8 GK GLYATL2 GNB1 GNL1 GOLGA3 GOLPH3L GPALPP1 GPATCH2 GPATCH2L GPATCH3 GPM6B GPR137 GPR146 GPR161 GPR180 GPR183 GPS2 GTF2H1 GTF3C4 GTPBP2 GTSE1 GXYLT1 GZMA H2AX H3C3 H4C8 HAGH HAPLN3 HAVCR2 HBEGF HECTD4 HGS HIF1AN HIPK2 HIPK3 HJURP HK1 HMBOX1 HNRNPCL1 HPGD HS6ST1 HSPA4L HUS1 IFNGR2 IFT57 IFT81 IGF2R IGFBP4 IKBIP IL10RB IL13RA1 IL17RA IL2RA IL33R IL6R IL7 ILRUN INPP5A INSIG1 INTS6 IPO13 IPO7 IQCE IRF2 ITGB1 ITGB3 ITPR2 ITPR3 ITPRIPL2 JDP2 KCTD10 KCTD13 KDELR2 KDELR3 KDM5C KDSR KIAA0753 KIAA2013 KIF21B KIF23 KIF2A KIF3B KIFBP KLC2 KLHL6 KPNA1 KPNA4 KRCC1 L3MBTL1 LACTB LAMTOR3 LARP4B LARS2 LCP2 LIMK1 LIMK2 LINS1 LLGL1 LPXN LRCH3 LRG1 LRRC8C LRRK1 LTN1 LY96 LYRM1 MAK MAN2A1 MAP1B MAP2K1 MAP2K4 MAP3K7 MAP4 MAPK1 MARCKSL1 MAST4 MBD2 MBP MCF2L2 MCUB MEAK7 MED17 MED19 MED26 MED9 MEGF11 MESD METTL18 METTL22 MFHAS1 MFSD8 MGAT4B MGAT5 MIA2 MICALL1 MICU3 MINDY3 MKLN1 MKRN2 MLLT6 MLYCD MMGT1 MMP14 MNS1 MOB3A MON2 MORC2 MOSPD2 MRPL49 MSANTD2 MSANTD3 MSL3 MTCH1 MTFR2 MTSS1 MYO9B MYSM1 N4BP1 NAB2 NABP1 NACC1 NANS NAP1L4 NAPG NARF NAT1 NCK1 NCK2 NCOA6 NDEL1 NDFIP1 NDRG4 NECAP2 NEDD4L NEDD9 NEIL3 NEK1 NEK11 NEK4 NEK6 NEK7 NEU1 NFE2L1 NFE2L2 NFKBIB NGRN NHSL3 NIBAN1 NIPA1 NLK NLRC3 NLRC5 NLRP3 NMNAT1 NOCT NOL4L NOTCH2 NPAT NPC1 NPHP4 NPIPB4 NPIPB5 NPTN NR1D1 NRBF2 NRIP3 NUDT4 NUFIP2 NUMB NUP62CL OBI1 OGFR OR52N5 ORMDL2 OSBPL11 OSBPL3 OTUD3 OTUD4 OTULINL PACSIN2 PAF1 PAFAH1B1 PAK2 PAK4 PALM PANK2 PANK3 PAPOLG PARP11 PARP14 PARS2 PBRM1 PCNX1 PCSK5 PCTP PCYT1A PDCD10 PDCD7 PDLIM7 PDP1 PEA15 PECAM1 PEDS1 PEX11B PEX12 PFKP PGAP4 PGM3 PGRMC2 PGS1 PHAX PHKA1 PHLDB3 PHRF1 PHTF2 PHYHD1 PICALM PIGC PIK3C3 PIP4K2C PISD PITPNA PITRM1 PKIA PLAUR PLCD3 PLEKHA1 PLEKHA7 PLEKHB2 PLEKHJ1 PLK1 PLP2 PLPP3 PLS3 PLSCR1 PMS2 POC1B POLG POLH POLR2C POR PPFIBP1 PPP2R2A PPP3CA PPP3CC PPP4C PPP4R1 PRDM11 PRKAG2 PRKCI PRMT2 PROCA1 PROSER3 PRPF18 PRPSAP1 PRR14L PRR5L PRRC2B PSAT1 PSEN1 PTPN12 PXK PXN PYGO2 QNG1 QSOX1 RAB10 RAB27A RAB31 RAB34 RAB39B RAB5B RAB6A RABIF RAD21 RALA RALGAPB RAMAC RAMACL RAP1A RAP2B RASA1 RASAL2 RASSF3 RB1 RBFOX2 RBM18 RBM8A RBMS1 RCC1L RCHY1 RECK REEP3 RELCH RESF1 REST RETREG3 RFFL RGCC RHOC RIC8B RIMOC1 RIPK1 RIPK3 RIPOR1 RMDN2 RNF168 RNF185 RNF2 RNF213 RNF216 RNF217 RNF25 RNF34 RNF6 ROPN1L RPRD1B RRAGC RRAGD RSRP1 RTKN2 RUNX1 RUSC2 RWDD2A RXRB RYR3 S100A2 S100A9 SACK1G SACS SAMD9 SAMSN1 SBF1 SCAF1 SCARF1 SCHIP1 SDC4 SDCCAG8 SDF2 SDR42E1 SEC22B SELENOT SENP5 SERPINB8 SERPINF1 SESN2 SFMBT2 SFT2D1 SGMS1 SGPL1 SGPP1 SHC1 SHFL SHPK SIN3B SIRPA SLC10A3 SLC12A6 SLC16A10 SLC22A4 SLC25A24 SLC25A51 SLC29A3 SLC30A7 SLC35A2 SLC35D2 SLC38A6 SLC38A7 SLC38A9 SLC39A6 SLC39A7 SLC3A2 SLC48A1 SLC61A1 SLC6A6 SLC71A2 SLC7A6 SLFN12 SLTM SLX4 SMAD9 SMARCA1 SMG1 SMIM12 SNCA SNN SNTA1 SNX1 SNX4 SOAT1 SOCS1 SOS1 SPART SPAST SPATS2L SPC25 SPDYE5 SPECC1L SPI1 SPIRE1 SPPL2A SPRED1 SPTLC1 SRP54 SRPRA SRSF4 STAG1 STAM2 STING1 STK10 STK40 STRBP STRIP2 STXBP5 STYK1 STYX SUMO4 SURF4 SUSD1 SUSD6 SWAP70 SYCP3 SYNE2 SYNJ2 SYVN1 TAF1B TAF4 TAF5 TAF5L TAOK2 TBC1D10B TBC1D20 TBL1X TBXA2R TCP11L1 TDRD7 TEFM TENT2 TEP1 TERF2 TFE3 TGFBR1 TGFBR2 TIAM1 TICRR TIGD2 TIGD7 TINF2 TJP2 TLCD4-RWDD3 TLCD5 TLN1 TLR1 TM2D2 TM9SF1 TMBIM1 TMEM106A TMEM170A TMEM176B TMEM184C TMEM259 TMEM273 TMEM41B TMEM43 TMEM63A TMEM70 TMEM87A TMOD3 TMTC3 TNFAIP8 TNFRSF10B TNFRSF10D TNFRSF1A TNIK TNRC6A TOB2 TOM1L2 TOP1 TOR4A TP53I11 TP53RK TPCN2 TPRG1L TPRN TRAF3IP2 TRAPPC2B TRAPPC6B TRIM11 TRIM21 TRIM24 TRIM25 TRIM39 TRIM4 TRIM5 TRIM52 TRIM56 TRIM59 TRIM6 TRIM65 TRIM66 TRIM71 TRIOBP TRIP10 TRIR TSC1 TSPAN31 TSTD2 TTC33 TTC9C TTLL7 TTN TTPAL TUBB6 TUBD1 TUBGCP6 TULP3 TWF2 TXLNA TXNRD1 UBE2A UBE2D1 UBE2E1 UBE2K UBE2O UBE2Z UBL3 UBR3 UBTD2 UBXN2B UEVLD UGCG UNC13B UPF3B UPRT USF1 USP14 USP25 USP4 USP44 VASP VCF1 VCL VCPIP1 VDR VEGFA VPS18 VPS4A VPS4B VPS53 VSTM4 VWA5A WARS1 WBP1L WDCP WDR44 WDR47 WIPF1 WWC2 XIAP XKR8 XRRA1 YBX3 YIPF4 YIPF5 YIPF6 YKT6 ZBED5 ZBTB3 ZBTB39 ZBTB47 ZBTB6 ZC2HC1A ZDHHC11 ZFP1 ZFP3 ZFP36L1 ZFP41 ZFP69 ZFTA ZFX ZFYVE16 ZKSCAN5 ZMYM4 ZNF146 ZNF17 ZNF175 ZNF180 ZNF189 ZNF197 ZNF211 ZNF224 ZNF227 ZNF229 ZNF233 ZNF234 ZNF24 ZNF257 ZNF26 ZNF264 ZNF277 ZNF28 ZNF286A ZNF320 ZNF347 ZNF382 ZNF383 ZNF415 ZNF418 ZNF420 ZNF443 ZNF449 ZNF468 ZNF473 ZNF510 ZNF527 ZNF543 ZNF549 ZNF550 ZNF555 ZNF569 ZNF570 ZNF583 ZNF585A ZNF587 ZNF592 ZNF595 ZNF597 ZNF608 ZNF610 ZNF613 ZNF622 ZNF646 ZNF655 ZNF670 ZNF675 ZNF7 ZNF701 ZNF707 ZNF710 ZNF736 ZNF740 ZNF789 ZNF790 ZNF808 ZNF823 ZNF830 ZNF846 ZNF85 ZNF879 ZNF92 ZNF93 ZNFX1 ZNG1A ZSCAN16 ZSWIM3

Column: BLOOD_BLD-2023-021426-mmc5.xlsx-DEGpatterns_genes-Group_9
Genes (219): ABHD2 ACAP2 ADAR ADARB1 ADD1 ADM AEBP2 AMMECR1L AP1G1 ARHGAP17 ARHGAP21 ARHGAP32 ARHGAP5 ARIH2 ARPC5L ARPP19 ASB7 ATAD2B ATG13 ATG4D ATL1 ATP8A1 AUH B9D2 BBX BCL10 BCL2L11 BCL7B BMP2K BOD1L1 C17orf67 C8orf58 CAPN10 CAPN7 CBLL1 CCDC174 CDC25C CDC42EP4 CENPC CEP135 CLCN3 CMTM6 CNOT2 CTNNAL1 DCAF6 DCUN1D1 DENND4C DEPDC4 DHRS9 DHX40 DIDO1 DIXDC1 DOCK7 DOT1L DYNLT5 EMP2 ENPP2 ERI2 FAM227B FGD2 FHOD1 FKBP14 FMO4 FURIN GASK1B GCNT4 GGNBP2 GIT2 GPATCH8 GPBP1 GPCPD1 GPT2 H3C11 H3C2 HAPSTR1 HDGFL3 HIP1 INPP5E IPMK IRAG2 ITPRID2 KCTD7 KIDINS220 KIF1C KIF4A KLHL15 KLHL5 KMT5A LBR LINGO3 LNX2 LSM14A LTBP1 LUC7L LYSMD3 MAP3K21 MAP7D1 MC1R MCTP2 METTL3 MEX3B MKI67 MREG MT1E NAA30 NCOA2 NEMF NOSTRIN NT5C2 NT5C3A NXF1 ODR4 PAG1 PAIP1 PALLD PALS1 PATJ PBK PCGF5 PDE8A PDS5A PDXDC1 PHACTR1 PIKFYVE PNRC2 PPIC PRRC2A PSMD12 PTP4A2 RAB18 RAB8B RALY RAP2C RBM15 RBM7 RDM1 RHEX RNASEL RPL7 RSBN1 RUBCN SCARB2 SEC22C SEC23A SEC61A2 SENP2 SERINC5 SH2B1 SLC16A13 SLK SMTN SNX13 SP2 SPACA6 SPATA2 SPATA7 SPEN SPNS1 SPSB2 ST3GAL2 STAG2 STK38 STK38L STPG1 STX4 SUDS3 SV2A SYAP1 TAB3 TAF7 TARDBP TC2N TCTN2 TENT5C TLN2 TMEM156 TMEM67 TNFRSF10C TNFRSF11A TRIP4 TTL TYRO3 UBE2J1 UBE2Q2 UBE2V1 UBR1 UBR2 UBR4 USP33 USP54 WAC WDFY1 WNK1 YES1 YOD1 YTHDF3 ZBTB49 ZC3HAV1L ZFP30 ZFR ZNF100 ZNF117 ZNF225 ZNF230 ZNF273 ZNF451 ZNF487 ZNF517 ZNF547 ZNF600 ZNF621 ZNF624 ZNF644 ZNF669 ZNF708 ZNF763 ZNF875 ZNF91 ZNF98
